Source: Rummagene, which extracts columns of genes from supplementary tables. Genes are given as human symbols even where the study used another organism, and not in the table's order.

Genes (6): ANKS1B, ATRNL1, KHDC4, PACRGL, PKD2, SCMH1
Column: fonc-15-1555002.nxml-Table_2-Host_gene

Paper: PMC12176845
